Paper: PMC11203960
Gene lists read by software from the paper's tables and supplementary files (Rummagene). Names were converted to human gene symbols, whatever the organism studied; row order is not kept.

Column: ijms-25-06317.nxml-Table_1-Gene
Genes (13): ENPP1, VCAM1, LTC4S, TEK, IL4R, ITGA4, CBS, NOS3, G6PD, MTHFR, ANXA2, BCL11A, GOLGB1
